Paper: PMC6463212 (part 2 of 2)
Source: Rummagene, which extracts columns of genes from supplementary tables. Genes are given as human symbols even where the study used another organism, and not in the table's order.

Column: EMBJ-38-e101496-s004.xlsx-Table_EV3-Unnamed_2
Caption: were visualized through two‐sample t‐testing using permutation‐based FDR to achieve q‐values of < 0.05 (**Table EV3**)  Table EV3  Click here for additional data file
Genes (2166): NUP160, H1-10, POLR3F, ZMYND11, RPL31, RPL21, GPAA1, SUSD5, ERF, ZNF628, VIRMA, ASCC2, ZNF594, HNRNPM, FAR1, EMC3, IFIT5, EXOSC7, MSL2, STX7, AHNAK2, MIA3, STX10, ZNF609, REPIN1, RHOB, PFAS, CCNT2, GTF2I, GART, H3-7, ZNF281, DDX46, ATP6AP2, ADPGK, DNAJB12, SLC4A7, KMT2D, FAM120C, DDX17, ATP6V1H, MEAF6, ZNF397, ZFPL1, ZNF768, ZNF275, MAFB, TSHZ2, GALT, EHMT1, GLMN, ZNF655, GOLIM4, HSPB1, PES1, IPO7, MPZL1, ZNF106, RPS11, RPS3, RPS15, STX8, CPSF2, TOR4A, M6PR, ATF7IP, TAF5, GOSR1, ZBTB37, ERCC6, ZSCAN31, BUB1B, ATN1, LLPH, USP34, SUPT20H, ZEB2, PCID2, ENO1, MYBL2, AP2A1, MED16, BST2, GSDMA, BEND3, DHTKD1, EEF2K, PDLIM7, DYRK1A, GLYR1, COPG1, DENND4C, GHITM, FBXO21, RARS1, CHD9, TGM3, ZNF652, ATL3, SLC12A7, TAF2, VGLL3, RBBP6, POLR1A, SESTD1, NRIP1, CLASP1, VTI1A, THRAP3, NUP205, ACOT9, MTREX, FNDC3B, RCOR2, PSAP, PNISR, PRIM2, USO1, DNAJC13, PSMD1, MCM4, TCF20, RSBN1, KNOP1, CHPT1, PRPF31, RPL7A, TTI2, DEFA4, CSE1L, ZBTB8A, GTF2A1, PHC3, PAIP1, ABLIM1, KCTD15, MRGBP, ELMOD2, ZNF112, TEX10, KPRP, VCP, ASB9, COPS3, STEAP3, NFIC, AIMP2, ZMYM2, BMP2K, MIS18A, COPB2, ZNF581, ZNF318, CIP2A, ALYREF, CLGN, MGST2, CBLL1, CDC50A, MBIP, PLA2G4A, MCAM, NUDT19, NPM3, IGF2R, ELOA, EIPR1, NKRF, PTPN23, HFE, ZNF552, GRK2, CCAR2, ZBTB41, PGRMC2, TBC1D9B, PRMT7, SEC61G, DPP9, IMMP2L, ZNF184, VDAC2, YIPF4, VRK2, SRSF3, NCOR2, THOC2, ZMYM4, CALML5, STIM1, MTCL1, ING3, ZNF444, ZBTB34, MCM6, SUPT3H, TGM2, SARNP, DNMT3B, GOPC, MORF4L1, PSMD11, HMG20A, ZBTB38, CYC1, ZBTB5, CARM1, ZNF362, ARNT, SALL4, ZNF562, RAC1, SLC2A1, GTF3C3, LUC7L2, RPS24, LMAN2L, EHMT2, GNE, DNAJC30, ZNF124, SF3B1, FOXC1, ANTXR1, CD47, MYO1G, ATP5PB, ZFP64, ZNF638, DDX21, TERF2IP, ZNF697, HNRNPC, JUND, ENG, S100A11, ABCC1, MAFF, ZBTB11, BAZ2A, HM13, ATP11C, FHL3, SMARCB1, ZIC5, FUBP3, RBM14, LRPPRC, MAFK, MTPAP, PSMD3, LTAP1, TBC1D4, MBD1, MNT, RPL22, RSBN1L, NUP155, TYW1, CNOT1, ATP2B1, ZNF639, RBM22, SDF2L1, SRRM1, ZNF773, DDOST, SCLY, TIMM21, GANAB, PRICKLE3, ZNF490, ZNF142, VPS35L, NLK, FAM241A, TRIM41, SPCS1, ZSWIM8, FASTKD3, RFX1, POLR2A, UTP4, HDAC1, FOXP4, SUN2, NCAPD2, TXNDC12, HNRNPF, ST6GALNAC4, CBL, SPEN, DVL3, CFL1, ABCB7, ARB2A, TASOR2, PCF11, PTGES, CCT5, DYNC1I2, RBM6, SMAD1, UBE2I, USE1, PPIA, WDHD1, GTPBP4, GNL2, FIZ1, HSP90AB1, RBBP4, ZBTB3, CCT7, ZNF296, UBALD2, FAM76B, SFXN3, AHCY, AGPAT2, RPL10A, SCARB1, PAXBP1, TAB2, ZNF865, XPO7, TMEM38B, RPL23A, PSME4, ARL6IP1, KIAA1958, SEC61B, MEAK7, DGKA, HCFC1, MEPCE, LANCL1, RPS25, TBX1, MTF2, CPM, STAMBPL1, COMT, MTA1, UBAP2L, SBSN, MTX1, LSS, ZNF555, EZH2, NARS1, APMAP, ZNF691, GSE1, MTMR2, LOXL2, RPTOR, LGALS7, VPS72, GCLC, NCLN, RPN1, NCDN, ATP1B1, NDUFA9, IRS1, HTATSF1, GLT8D2, UIMC1, ZBTB33, MECP2, PDIA3, CDC5L, PAPOLA, RLF, TENT4B, ZNF320, TASOR, CPSF3, CCSER2, L3MBTL2, SEC31A, NOL6, ADNP2, ZNF749, ZNF317, SLTM, PPP5C, SLC30A7, CITED2, NIFK, EI24, DDX50, NAB1, EP400, TXN, ZNF644, CCNT1, PCNA, THOC5, NOP14, LRPAP1, UBR4, CYB5R3, ZC3H11A, CCT6A, L1CAM, CYB561D2, ZNF24, ZNF692, POLR1B, BAZ2B, ERGIC3, SPTLC1, IFITM3, TCF7L2, UQCC1, AGPAT5, BCOR, CTCF, COPA, SMARCC2, ZBTB14, SNRPD2, SKIC3, AHNAK, ZNF800, ZNF587B, MSH6, ZNF852, PHF12, LPCAT1, LTF, FOSL2, ZNF787, SACM1L, PRDM1, USP30, HMGB2, ZNF503, EIF4A3, PDS5A, ZFP90, MCM2, EIF4G2, TAF4, EXOC8, CERS2, JUP, TOP2A, CAPN1, KANK4, ARL6IP5, ZMPSTE24, CHAF1A, BRMS1L, KARS1, ZNF451, ATP5F1B, ZBTB25, LACRT, DCAF13, SLC1A5, TMX3, CENPU, INTS2, TMBIM6, RPN2, DPF1, MLLT1, NR3C1, CMC2, CXADR, S100A9, YIF1B, MZF1, TMEM209, GTF2IRD1, RANGAP1, FASTKD4, TMEM214, NIPBL, THOC3, PTGFRN, IGSF8, VPS11, VAMP8, SEC11A, SAP30BP, ORMDL3, BCAP31, PSMD7, CDCA7L, CKAP4, ZKSCAN5, LDLR, WFS1, BCORL1, CPD, TMEM201, LMAN2, DEGS1, AGL, MEF2D, RPL30, SLC39A10, RAB1A, ABCC4, ZNF574, EBNA1BP2, USP22, NSD2, ARID2, SMARCA5, SUZ12, BANP, EEF2, ZNF205, BAZ1A, ACP2, SART1, NUP43, TMEM33, MT-CO2, IPO4, HUWE1, CSDE1, XPC, FLOT2, TMPO, MECOM, AUTS2, MBTD1, ZNF28, ODR4, EMC6, CCNK, CTSD, ECM1, EXOSC9, ZNF808, CD59, NOL11, GEMIN4, TTI1, PRPF6, RBMX2, SLC38A1, MLLT3, TCF12, TUBB, ZNF646, TKT, MTMR1, CPS1, IQSEC1, LMNA, KYNU, BMS1, DHX30, KDM1A, RUSF1, STOM, UBA1, LRRC41, PCBP1, HOXC10, CEP170, NPAT, ATAD5, EXOC4, ZBTB9, MYG1, CHD2, CYFIP2, AHRR, WDR3, SLCO4A1, BRI3BP, ZNF260, TDP1, MRS2, RIOK2, ZNF8, GLIS3, SUPT5H, CBX1, CHAMP1, RAD21, INCENP, RAB31, TDP2, WDR18, KRT18, KIF18A, NUFIP2, NELFB, ZEB1, ZNF672, ZNF316, NCBP3, PPIG, CLK4, BPTF, ASCC3, MSH2, SLC30A9, TBC1D2, ITGA5, RPL38, OGDH, POLR1G, SHPRH, BNC2, TECR, FOS, VAMP3, ACSL3, DDX23, LMNB1, RPL6, ZNF462, ZKSCAN2, TM9SF4, GALNT2, AFG3L2, ARID3A, GLI2, TM9SF2, SMARCA4, CNOT11, AP2A2, PIK3R4, PAF1, ATP13A1, ZMYND8, CA12, FABP5, ATP5MF, TMX1, MEIS1, EEF1G, ZNF335, RALY, SRPRB, EME1, FAM222B, HSPA8, SAP18, SCAMP2, SCAF1, RBBP7, FOXJ2, TSPO, PRPF4, RBM15, RAI1, PRDX2, PIAS1, GALNT7, ACTR2, ACTL6A, KRT3, ATRIP, IPO8, TALDO1, RBM17, MDN1, GLE1, TBC1D23, RDH10, SMC6, DCAF1, LDHB, POGZ, DCAF8, CHERP, NOC3L, PSAT1, ACTN1, PTRH2, ORC3, SF3A2, ATXN2L, YLPM1, HSP90AA1, OXA1L, TBL2, HNRNPD, ANAPC2, MGST1, GLG1, DIDO1, L3MBTL3, KDSR, PGK1, VCL, CEBPZ, MED23, ZNF7, AKAP8, BRD3, RPL32, RAB8A, WDR6, ZNF445, HSDL1, ARID1B, AFG2A, TCOF1, RRN3, NOLC1, ATP2C1, RDH11, OCRL, RPS27, ATL2, RNF213, SMARCAD1, PC, MYOF, MON2, BARD1, GEMIN8, PHF14, ZNF182, PDCD11, CTNNB1, HNRNPA3, ALDH3A2, RUVBL2, SCCPDH, TP53BP1, PML, INTS4, YIPF3, NDUFB3, CWC27, SF3B3, ITPRIP, BRPF3, EXOC2, NAA35, ITGB1, C5orf15, GOLM1, FASTKD5, SNIP1, MBD2, HMGB1, LRBA, RNF216, CTTN, HSD17B12, GRAMD1A, RAB3GAP2, ZNF12, MSANTD4, RIMOC1, MPHOSPH10, WDR43, PSMD2, ARG1, HAL, THAP11, PRDM2, PUF60, TUFM, CLTC, BCAM, ZNF777, FOXC2, CTBP1, ANKRD10, AMPD2, EYA4, TMEM237, ARID5B, ZBTB21, ITGAV, TSC22D1, ZNF770, ZCCHC14, ZNF771, CADM1, STIM2, ITPRID2, ZNF841, ZNF148, LPCAT4, KDM5A, PEX11B, MBD3, NAF1, PAK1IP1, ZNF784, HDLBP, YWHAE, HNRNPA2B1, SMAD5, CDC42, OSTC, CUX1, IFI16, FMNL1, CACTIN, AMMECR1, SEC22B, KIF5B, ALDOA, TRIM28, YEATS2, TMED10, ATP6V0A1, SLC3A2, ZNF696, THEM6, BNIP1, VAMP7, BHLHE40, RBM8A, ZBTB44, SF3B2, SMC5, SETDB1, ARMC6, QSOX2, HNRNPL, MFAP1, ZNF419, ZC3HAV1, CHD7, CKAP5, USP42, RAB13, LEO1, MYO7A, SPCS3, PSIP1, KIAA1586, PRAF2, KIF23, BRD7, SMS, CDC73, ASPH, SMPD4, NOP2, NOTCH2, HNRNPR, MYH9, MEIS2, ZNF251, C14orf93, ZMYM3, WDR36, ANAPC4, TEAD3, ATP5IF1, SOWAHC, SUPV3L1, SEMA3A, ZNF250, DHRS7, EPCAM, CPT1A, PPP2R5D, CENPI, MAGT1, GZF1, RPL18, POGK, KANSL1, ZNF121, GOSR2, FOXJ3, SREK1, ETF1, SACK1A, ZNF180, KLF4, PKNOX1, NOP58, NOM1, PARVA, GATA5, ZNF232, YY1, MCM7, RER1, SUPT7L, TUBA1B, SYNCRIP, FEN1, UTP14A, MTRR, GATA6, POR, VMP1, GNL3, NFRKB, TRIM24, ANKRD28, PLOD3, TAF3, ROBO1, LAMP2, FAM162A, VAT1, ZNF668, SETX, PPP2R1A, SCML2, ARID4A, TRIM33, HMG20B, ZKSCAN1, KPNA2, PON2, PHF10, S100A7, TRA2A, XRN1, DSP, PLOD1, MAFA, IARS1, NUP153, ZBTB1, PHGDH, VIM, RPL10, LGMN, PRPF8, HACL2, UTP6, ITPR1, CLU, RABAC1, ZBTB12, SRSF6, DNMT3A, PIGS, ARF4, RPS7, U2AF2, ZNF3, PGRMC1, DHX9, SAFB2, BAZ1B, DAGLB, NOL4L, AP1M1, STAMBP, EPC2, FBL, RETREG3, IDE, RPS29, TSN, PAFAH1B3, CENPB, GTF3C1, HELZ, ETV6, CLK1, PRPF3, ZNF616, RAD18, TUT4, ZNF432, SF3A1, TBC1D13, DDX18, OGT, ZNF664, GPAT4, SCARB2, ZMIZ1, PLEC, RPL14, UBAC2, PRDM4, PWWP2A, IRF2, DSG2, NUP210, PIK3C2A, PDE8B, UTP3, PNN, ZFHX3, ERGIC2, KANSL2, VAC14, RACK1, MICA, CREB5, RANBP1, EVI5, KMT2E, GLI3, NCKIPSD, PAFAH1B1, RBM26, VAMP2, SPCS2, SPIN1, SEL1L, FAM120A, CCDC50, POLR3D, EMD, ZFP30, ZBTB6, KLHL11, AAR2, SLF1, RPS19, IPO11, WASHC4, NDUFB5, RNF5, LIN37, ZNF280C, IARS2, TAF12, NDC1, MATR3, ANKLE2, RBM28, ZC3H13, NCOR1, STX5, METAP1D, XPO1, DDB2, ZNF189, DARS1, ALPI, FAM111B, GPR180, FDPS, POF1B, BCKDK, SPTLC2, RAVER1, PTDSS1, PPP2R5E, FOXK2, PHF20L1, HK2, RHOG, HSP90B1, PRKDC, ZBTB20, SNRPE, NCAPG2, COX15, NPC1, KTN1, ACOT8, TMEM205, ILF2, ZNF548, PARP12, OSBPL8, INTS1, GPATCH8, PRMT5, ZNF134, SUPT16H, CYRIB, MAP7, MAD2L1, FLNB, EPHA7, AZGP1, LETMD1, GPI, AP2S1, PRPF40A, FNBP4, SPTBN1, EIF3A, ARHGDIA, CD36, VAPA, TOP2B, SLC30A1, MYADM, GPN3, SOBP, TRIP12, ATP1A1, ZNF195, ELOVL1, RNF168, COIL, INTS12, GDE1, TTC39C, ZNF235, ERMP1, BRD1, SMC1A, ANO6, ZCCHC8, VTI1B, TOP1, SHMT1, NUP107, STX4, ZNF556, VAPB, PPP4R3A, THAP12, TMUB1, HIP1R, STAT3, ZNF468, MED20, AFF4, VPS35, RANBP6, SP3, TFIP11, ZNF721, ATG9A, INO80D, ZNF304, YWHAZ, ZCCHC7, SRP14, ZBTB7B, DHCR7, ZNF263, TEX2, ZFP1, ZBTB4, ADH4, RPL12, MEF2A, GNPAT, FLYWCH1, ABHD16A, HNRNPUL1, AHCTF1, TEX264, ZBTB24, ADNP, GFPT1, PIAS3, SMARCD2, TFAP4, YTHDC1, SLC27A2, LEMD3, AXIN2, NOC4L, CLCC1, LTA4H, RPL15, ZNF326, SDF2, RPL7, AGPAT1, TFRC, FAM8A1, TRMT1L, DEK, RAB5C, TMX2, SYMPK, ZBTB39, NCAPD3, NONO, SLX4, STT3B, ZNF776, EIF3K, APTX, ZNF436, ALG5, GOLGB1, IGF1R, USP7, ERCC4, TCF3, TBC1D24, MGA, RPSA, XPO5, RPS23, RAD54L2, CLK3, CCT4, SNRPD1, RELL1, GLIPR1, RSF1, SNW1, FBXO11, DROSHA, PTCD2, SLC35G2, RMND1, RPL4, KDM5C, CSTA, CAND1, CBX3, SLC39A7, CAVIN1, INTS11, P4HB, PIP, NCCRP1, EMC8, RSRC2, CDK9, DNAJC8, ZBTB2, LARP1, HLA-B, TUBA1C, PTPRK, JAGN1, SF3A3, INTS3, LUC7L3, RREB1, BUD13, HNRNPDL, ZBTB43, EIF5B, ZNF816, MCU, EPB41L2, THOC1, DDX42, COX6A1, TRAP1, CDK11A, KPLCE, NCEH1, MORC2, ZNF611, RBM33, GNAI3, RBBP8, HLA-C, PPHLN1, RAB5A, ZNF45, SMC3, TRAM1, ZSCAN29, GPRC5A, ACAD9, CYCS, HNRNPU, MORC3, NSD3, CBX5, AP3S1, NOP9, ZNF579, KHDRBS1, DDX60, TSC2, ZNF224, ESYT1, CHD4, MKI67, SLC25A6, REST, ZNF174, HSPA5, PSMA6, SLC7A2, GYS1, RAB11FIP5, ZNF532, TAP2, BRD8, TBCD, SEC16A, ZNF202, TTLL12, SUMO2, CIZ1, ANXA1, RBM25, ZFC3H1, PTPRF, PTBP1, HNRNPAB, BRCA1, OMA1, APOD, COLGALT1, RPL11, RTN4, CEBPD, IPO5, CACNA1A, RPS14, BABAM2, STAG2, NQO1, SLX4IP, ZSCAN25, PRPF38B, C1orf35, XPOT, SNRNP70, MMGT1, ZNF280D, SETD1B, TNKS, KRT2, TMTC3, HCFC2, PCBP2, PEX13, GLT8D1, ZC3H14, DERL1, FIP1L1, RHOT2, DUSP11, YY2, FASTKD2, CDC20, CHD1, NFXL1, GLI4, SOAT1, IK, RAB10, ZNF384, LAMTOR1, LOX, HIPK1, ZNF16, ORC2, KIAA2013, CCDC85C, ZNF84, USP9X, SUPT6H, CEBPB, NKD2, ZNF687, IWS1, CENPC, PEX26, ASNS, TSR1, TXNDC15, PLK2, CBX4, PITHD1, UTP20, NHS, BTAF1, AKAP17A, SAP30, PBRM1, CD55, SLC39A14, CHD3, RPL19, MITF, ZSCAN21, PSMC1, HSPD1, NUP214, ZNF587, NUP85, ZNF566, NPEPPS, NCAPG, RRP12, SERBP1, PRKCI, LRCH1, RBM10, FSTL4, SMARCE1, BAK1, TDG, HEATR3, VPS29, SRRT, ADAR, MAP4, SCAF11, GOLM2, HMBOX1, CYBA, NDUFB11, CCT2, PVR, STX6, NOC2L, CAV1, MPDU1, EIF3L, UHRF1, GBE1, LPCAT2, CHD8, ATF7, SLC7A11, GDA, TM9SF3, RNPS1, IKZF5, ATAD2, TPR, ZNF827, TEAD4, EXOSC10, RPS2, FOXF2, FOXL2, SLC16A3, AGPS, SEC22A, ZBTB40, ZBTB17, ABCD3, PHF5A, TTC27, ZNF331, STX18, ATRX, CDSN, INTS9, SRSF2, RIF1, LRRC59, FOXP1, HDAC6, CYP20A1, MTOR, RNF4, GSTP1, CYFIP1, MACROH2A1, UBAP2, GNAS, SIGMAR1, MARCO, IMPDH2, IPO9, PHF20, TNPO3, SNRNP200, NCKAP1, PBXIP1, RPAP1, PELP1, AQR, CPEB4, SEC63, HINT1, ELOVL5, STING1, JUN, YIF1A, NPM1, GATAD2B, FGFRL1, CCT3, RCOR1, ERLIN1, AP3D1, GNAI2, ANKRD11, CAMSAP2, CYB5B, FANCD2, CEBPA, GTF3C4, LRRC8A, MED17, ZNF701, SRBD1, YIPF5, MYBBP1A, MDC1, LYAR, DNAJC1, LEMD2, BMAL1, CDH2, ALCAM, AGO2, ZNF214, CASZ1, NSUN2, TCP1, COPZ1, ALG9, ONECUT2, NNT, DMD, MRE11, WDR5, SEC62, SQSTM1, ZNF420, CAMK2D, SLC7A5, RPL35, LMNB2, NUMA1, SGPP1, PARP1, RAB5IF, GEMIN5, C5orf24, RXRA, MTDH, PPP1R10, LARP7, ALDH18A1, IQSEC2, TSC1, PFKM, PNKD, ABCB6, RANBP2, LDHA, DKC1, ESYT2, CD46, KDM2A, DCPS, ATG3, ZNF358, EIF3E, SURF4, GCN1, SOD1, NAA40, ZKSCAN8, SERPINB12, ZNHIT6, NHP2, ZNF485, ASS1, TARBP1, FAM3C, LCN1, SUN1, LAS1L, H2AC21, EPPK1, FNDC3A, SOX17, RPL28, ACSF3, COX4I1, SP100, HACD2, TIMELESS, ERGIC1, SMCHD1, RIPK2, PHKA2, SYNGAP1, TWF1, HACD3, CLPTM1, EPHX1, DHX38, RUVBL1, SMAD4, HEATR1, ZFP37, ABCF2, CDC40, ILF3, RPL23, DDRGK1, HLA-A, SPTAN1, MAPKAPK3, BCL7C, CAMK2G, PDZD8, SRSF10, S100A2, ZNF500, GDPD1, PHC2, ZNF543, ABCD1, NUP188, RPL13, ZNF761, CYP51A1, ATP2A2, XPR1, DSG1, WDR75, MAN1A2, BRCC3, UBA2, INO80, FADS1, RNF111, PHKB, SND1, KCTD1, SRSF11, MAN2A1, OGA, NUS1, SMARCC1, AUP1, PLRG1, PRP4K, ZNF391, SMARCA1, ZNF319, PCLAF, ZNF229, XRCC5, ACLY, MSANTD2, EIF4B, CALD1, PRDM11, PGM3, FAM120B, GRINA, PRDX1, SREBF1, BPHL, LIMD1, ACIN1, LSG1, ZNF227, PRDX6, PDE3A, EBP, ZNF267, HIPK2, PRMT1, AXIN1, ABHD6, BSG, MRC2, DGCR8, ATXN2, PPP6R3, NFATC3, TFPT, OSBP, HOMEZ, SIK3, MN1, COPB1, SON, TRIO, RPL24, ZNF35, EIF4G1, DDX5, H1-5, STT3A, ATXN10, APOBEC3B, TMEM131, NACC1, BLMH, SUB1, GATAD2A, ZKSCAN4, RELCH, BKGD, MCMBP, SLC25A5, ZFP62, FAF2, CCAR1, DPF2, PREB, MAN1B1, PHLDA1, GALNT1, TNRC18, FTSJ3, TADA3, SLU7, PLD3, RPS17, LCORL, ITPR3, TMEM165, RPS18, PIGK, SCD, CKB, POLD3, REEP5, BRD4, GRN, SIX4, TSLIG3A, TOPORS, SYVN1, ZNF766, TMEM65, CTNNA1, HDAC2, KLF16, DNMT1, CLN6, MAFG, NSD1, NDUFB8, CDK12, FBRSL1, WAC, ZMIZ2, WDR24, SCAMP3, KDM3B, S100A6, NUCLEOLIN, NSMCE2, SF3B4, USP39, MED24, MED7, PGD, CCNL1, DCLRE1A, ATP5F1A, SFPQ, DSC1, BRMS1, ALPL, H3C15, RAB18, TMEM43, RBM12B, YWHAQ, SPINDOC, ZNF146, RERE, PHF6, DHX8, ORC5, PPIL4, EPC1, KDM4A, AGTRAP, AP2B1, HSF1, TBC1D5, AAAS, UBE4A, RPL27, RAB21, CXCR4, KMT2B, TRIM25, TTC14, G3BP1, TMCO1, ARF5, SLC35F6, SFXN1, PABPC1, HBB, FBRS, ZZZ3, ZNF518A, ESRRA, SCAMP1, ASH1L, HAT1, ZNF354A, ACTG1, CARNMT1, FHOD1, NKTR, SF1, ADISSP, PODXL, PEX3, NFIX, SPRTN, CASP14, RABGGTB, GATA2, SRRM2, ALG1, SKIDA1, TBC1D22A, HLTF, TARDBP, EIF4A1, ZNF76, CEMIP2, POLE, TELO2, LCOR, POU3F1, CAMLG, VDAC1, H1-2, GBF1, HSF2, RPL18A, PSMD6, RHOBTB2, PIAS4, NAA25, IRF2BP1, USP28, PHIP, ELAC2, KIF4A, DDX24, ROR2, ABCB10, CFH, FASN, SYNGR2, LRCH4, TCERG1, HDAC7, SLC16A1, RMP64, TENT4A, ZNF600, TRRAP, STIP1, UNC13D, NCBP1, PHF23, PIAS2, MFN2, FARS2, SKIL, DNTTIP2, RRP1B, LRIF1, NCSTN, UBALD1, GOT2, KPNB1, G6PD, RBM15B, KDM5B, SSRP1, DHX36, WIZ, DDX41, DDB1, ABHD3, GPX8, MCAT, RPS6, NDUFS6, TANGO6, OTX1, VPS52, ARL1, QTRT2, DCD, RAB34, TMEM41B, ZNF592, PRKAA1, SLC25A3, RAB1B, SLC27A4, SETD2, SRSF1, E4F1, ZNF598, JMJD1C, LYZ, ZNF567, ZNF813, FANCI, PROCR, TM9SF1, NSDHL, MORC4, ZSCAN12, SDAD1, PLXNB2, TMEM160, RPL5, TNPO1, CASP8AP2, DSC3, LIMS1, DHX15, NKD1, ARMH3, CTSC, VARS1, TARS1, JUNB, MBOAT7, HMOX2, DYNC1H1, NOL8, EFTUD2, LETM1, INTS13, SEMA3B, ATAD1, DDX39A, SATB2, CREBBP, RPS4X, CD2AP, ZNF496, CTBP2, DNAAF5, RAB9A, CYB5A, CDK2, HNRNPA0, BCLAF1, HP1BP3, TAOK3, CPSF7, ZNF629, MIS18BP1, RFC1, CDK13, STRIP1, HERC4, UBE3C, MSL1, ZC3H18, S100A4, SIX2, ATP6AP1, MMS19, PSMD12, SLC35E1, RPL34, BRD9, HAGH, RABGAP1, POLR3E, STAT1, ZNF239, ZIC2, FDFT1, ZNF780A, UBE4B, TMEM109, PAICS, LMAN1, SGPL1, HNRNPK, MTCH2, MTCH1, INF2, ZDHHC5, TMT1A, ZNF143, GPATCH4, CS, NFAT5, ACTN4, PKM, SNAP23, ZBTB26, ZMYM1, BAX, SNRNP40, RBAK, TOP1MT, SIN3A, LAMP1, ABRAXAS1, SLC12A2, ECE1, SSR4, MGAT1, CD44, ATP1B3, RPL29, RPLP1, APLP2, BRIX1, GSTM3, MGAT2, DMAP1, IRF2BPL, TRPS1, FAM20B, ZBTB7A, B4GALT1, RPL8, MORF4L2, CREB3L2, PEX16, WDR33, NAT10, RPL27A, MTA2, SIN3B, BRPF1, BLM, TAP1, ANAPC1, PRPF38A, ATP2B4, LBR, DAG1, APP, RAN, MOSPD2, TFAP2A, H4C1, RTN3, RPL35A, STX12, VEZF1, TBL3, RPL3, USP13, SLC38A2, FLVCR1, RPS3A, FLNA, FHIT, ZNF460, SNRPA, P4HTM, SLC39A6, NRDC, ZNF57, CD9, REEP4, S100A8, GGCX, GOLGA5, RAB14, TBC1D15, IRF2BP2, WBP11, SUDS3, ZNF765, MYO1B, MARF1, TLE3, CWC25, GPS2, NR4A3, KDM2B, PKP1, ZHX1, NFX1, WDR1, CCT8, SFN, ACSL4, NEGR1, SLC30A5, MAP4K4, CAD, KLF5, SRSF7, ESF1, BCL7B, FAM3A, SNRPB2, ARID4B, CWF19L2, NUP98, RBM7, ZNF160, TMED9, HNRNPH1, BCAP29, RPS6KA3, TBC1D10B, MLEC, TPI1, TMEM9, CLPTM1L, RRP1, SOD2, RBM27, RAD50, PICALM, CARS2, NFKB2, RLIG1, UTP18, PABPC4, JPH1, ANXA5, CANX, LNPEP, RICTOR, ITGA3, NUP93, CAPN2, ADAM9, GAPVD1, RPS8, GRSF1, MPHOSPH6, TAPBP, CMYA5, SAP130, XRCC6, MAZ, ZNF845, ATP7A, RAB7A, UBR2, MCM3, ZMAT2, RAB2A, PWP2, SENP1, RRP15, NFIL3, RSL1D1, PARVB, GAPDH, URB1, SUMO1, PLAA, SNRPD3, ZNF710, ADAM10, PHF3, PDS5B, CA2, U2SURP, CAT, LCLAT1, EGFR, SUMO3, EPRS1, CLUH, EMC4, WASHC5, PIGG, SAFB, JAK1, SSR3, RAB32, NOP56
